Paper: PMC10948620
Gene lists read by software from the paper's tables and supplementary files (Rummagene). Names were converted to human gene symbols, whatever the organism studied; row order is not kept.

Column: Table_1.XLSX-Table_S1-Unnamed_9
Genes (12): ABO, AOPEP, CAV1, KCND3, KCNN3, KLKB1, NEURL1, PKD2L2, PRRX1, SH3PXD2A, TBX5, ZFHX3

Column: Table_1.XLSX-Table_S2-Unnamed_9
Genes (11): ABO, CAV1, KCND3, KCNN3, KLKB1, NEURL1, PKD2L2, PRRX1, SH3PXD2A, TBX5, ZFHX3
